Paper: PMC9852470
Source: Rummagene, which extracts columns of genes from supplementary tables. Genes are given as human symbols even where the study used another organism, and not in the table's order.

Column: 41467_2023_35858_MOESM4_ESM.xlsx-validated_Ψ_in_Protein_coding-Annotation
Caption: identified putative ψ sites on human mRNA using biochemical methods including CMC3,17,18 and RNA bisulfite**2**  Supplementary Data 2
Genes (287): AAAS AASDHPPT ABHD3 ADAM9 ADK ADSL AHCY AHSA1 AK2 ALDH3A2 AMZ2 ANAPC13 ANKFY1 AP2S1 APLP2 APP ARL5A ARL6IP4 ATIC ATP1A1 ATP1B3 ATP5F1C ATP5MG ATP5MJ B2M B4GALT3 BAD BCAP31 BLMH BRCC3 BUB1 CA11 CALM1 CALR CALU CAP1 CAPZA1 CCDC90B CCNB2 CCNL2 CCT7 CD9 CDC20 CDC42 CDC45 CDC6 CFAP68 CFL1 CFL2 CKAP2L CKB CLN6 CMBL CNOT2 COL4A2 COMMD4 COMMD9 COX11 COX6A1 COX7A2L CPS1 CRY1 CSTB CTNNAL1 CTSA CYC1 CYRIB DARS1 DAZAP1 DBNDD2 DCTN3 DEPDC1 DIS3 DKC1 DNAAF5 DRG2 DTD1 DYNC2I2 EBPL EEF1A1 EIF3B EIF3E EIF3L EIF4E2 ENSA ERGIC3 ERH ERP29 ESYT1 EXTL2 FADD FAM168B FBXO5 FIBP FIS1 FKBP4 FOXRED1 FSCN1 FUNDC2 GBA1 GCHFR GHITM GLB1 GOLGA7 GRAMD2A GRB2 GTF3C2 GYG1 HADH HBS1L HEXA HEXB HMCES HMGA1 HPRT1 HPS4 HSPA8 HSPD1 IBA57 IDI1 IMMT INTS10 INTS15 IPO5 KCTD1 KPNA2 LAPTM4A LAPTM4B LEMD2 LLPH LRBA LRPPRC M6PR MCM3 MCM5 MCTS1 ME1 METRN MMADHC MPRIP MRPL4 MRPL47 MRPL52 MRPS21 MRPS33 MRPS6 MSN MYL12A NCAPD2 NDUFA1 NDUFAF2 NDUFAF8 NDUFB2 NDUFB3 NDUFS6 NHP2 NIP7 NIPSNAP3A NMT1 NOLC1 NPM1 NRDC NSUN2 NTHL1 NUDT8 OAF OCIAD1 OCRL OGT OLA1 PABPC4 PARP4 PCCB PCID2 PDCD6IP PDHB PFKP PGD PGRMC2 PHF13 PMPCA PMPCB PNPLA4 POGK POLD2 POLR2E PPA2 PRORP PRR13 PSAP PSMB2 PSME2 PTPA RACK1 RAP1A RBBP7 RHBDD2 RINT1 RITA1 RNF167 RPL15 RPL18A RPL19 RPL22 RPL27A RPL28 RPL29 RPL35A RPL37A RPL4 RPP25L RPS24 RPS27 RPS6KB1 RPS7 RWDD1 RWDD2B S100A16 SAAL1 SCP2 SDCBP SF3B1 SHMT2 SKP1 SLC25A1 SLC25A5 SLC2A1 SLC2A4RG SLC30A5 SLC5A6 SLC7A5 SMOC1 SMYD5 SNAP29 SNRNP25 SNRPA1 SNX17 SNX3 SPG21 SPTSSA ST13 STARD3NL STIM1 STRAP TAF9B TIA1 TMED5 TMEM120A TMEM123 TMEM126B TMEM14B TMEM219 TMEM222 TMEM259 TNFAIP1 TOMM7 TP53I13 TPM4 TPRA1 TRIP6 TSEN15 TSEN54 TYRO3 UBE2J2 UBE2S UBFD1 UBQLN4 UFD1 UHRF1 UQCRB URI1 URM1 UROD USF2 USP5 USP7 VEGFB VMA21 VPS51 VRK1 WDSUB1 WLS YWHAQ ZC3H7A ZDHHC16 ZNF207 ZW10
